Paper: PMC8986093
Gene lists read by software from the paper's tables and supplementary files (Rummagene). Names were converted to human gene symbols, whatever the organism studied; row order is not kept.

Column: v1.xml-Table_2-Name
Genes (12): GAPDH HSPD1 IFIT2 IFITM1 IRGM ISG15 RIGI STAT1 STAT2 TFAM VDAC1 ZBP1
